Paper: PMC8059806 (part 32 of 52)
Gene lists read by software from the paper's tables and supplementary files (Rummagene). Names were converted to human gene symbols, whatever the organism studied; row order is not kept.

Column: pone.0249406.s001.xlsx-2354-Unnamed_2
Genes (1148): ABCC5, ABCD3, ABHD10, ABHD17C, ABI3BP, ABRA, ABRACL, ACADL, ACBD3, ACER3, ACMSD, ACOT11, ACP3, ACRV1, ACSBG1, ACTG1, ACTR2, ACVR1, ACVR2A, ADAM10, ADAM19, ADCYAP1, ADGRL2, ADIPOQ, ADORA2B, AEBP2, AFM, AFTPH, AGPAT5, AGXT2, AHCTF1, AHCY, AHCYL2, AIG1, AIMP2, AK4, AKIP1, ALG6, ALKBH1, ALKBH3, ALX1, AMN1, ANGPTL2, ANGPTL8, ANKH, ANKIB1, ANKRA2, ANKRD17, ANKRD40, ANKRD46, ANKRD49, ANP32A, ANTXR2, ANXA8, AOC3, AP1B1, AP1S3, AP3D1, AP4B1, APLF, APOD, APOLD1, APPBP2, APPL2, AQP4, ARFIP1, ARHGAP18, ARHGAP30, ARHGDIG, ARIH1, ARL1, ARL6, ARL6IP6, ARLN, ARMCX6, ARPC5, ARPP21, ARRB1, ARRDC3, ARSB, ASAP1, ASB16, ASB3, ASB5, ASPA, ATG4D, ATP1A2, ATP2A2, ATP5IF1, ATP6V0D2, ATP6V1A, ATP6V1D, ATP6V1E2, ATP6V1G1, ATXN7L3, AURKA, AURKB, AVIL, AZIN1, B2M, B3GALT2, B3GAT3, B3GNT2, B4GALT1, BAIAP2, BAIAP2L1, BANK1, BAZ1B, BAZ2A, BBS9, BCAN, BCL2L12, BCL2L14, BET1, BEX2, BHMT, BMP2, BMS1, BOLA1, BPNT1, BRMS1L, BRWD1, BTBD6, BTC, BTRC, C1GALT1, C1QTNF3, C5AR2, C7, CALCOCO2, CALCRL, CALR3, CALU, CAMK2D, CAMK2N1, CAMSAP1, CAPN6, CAPRIN1, CARD6, CASP3, CASP9, CASR, CAT, CAV1, CBLN4, CBR4, CCDC117, CCDC14, CCDC152, CCDC17, CCDC82, CCDC91, CCDC97, CCNB1IP1, CCNDBP1, CCNG2, CCR1, CCT5, CD164, CD1A, CD200R1, CD46, CD79A, CDC27, CDC50A, CDC7, CDCA7L, CDH11, CDK16, CDK3, CDKN2B, CDKN2C, CDX1, CEACAM1, CEMIP2, CENPL, CENPW, CEP120, CEP19, CERS3, CES4A, CFAP74, CFL2, CFTR, CGN, CHERP, CHIC2, CHMP2B, CHMP3, CHRM4, CHST2, CHST4, CHSY1, CIAO1, CIAPIN1, CIBAR1, CLDN12, CLDN16, CLDN8, CLEC1A, CLEC4A, CLMP, CLN3, CLTB, CLTC, CLUL1, CNDP2, CNOT3, CNOT8, CNOT9, COA7, COL11A1, COL15A1, COL8A1, COL9A3, COLQ, COMMD2, COMMD8, COQ5, COQ9, CORO2A, CPEB4, CPLX3, CPM, CPNE2, CPNE3, CPNE8, CPSF4, CPTP, CREBZF, CREG1, CRISPLD2, CRK, CRYZ, CS, CSE1L, CSH2, CSNK1G1, CSNK1G3, CSRP1, CTBP2, CTCFL, CTU1, CUL4B, CXCL12, CXCL8, CYB5A, CYB5B, CYB5R1, CYP19A1, CYP20A1, CYP2B6, CYP2C19, CYP51A1, CYREN, CYTIP, DAAM1, DAW1, DAZL, DBF4, DBNL, DCAF15, DCLK1, DCLRE1C, DCP1A, DDA1, DDAH1, DDHD2, DDN, DECR1, DENND2C, DIAPH3, DIP2B, DIRAS3, DLG3, DLL4, DLX3, DMAC2L, DMXL1, DNAI3, DNAJC16, DNAJC24, DNAJC27, DNAL1, DNASE2, DNM2, DNTTIP2, DOCK8, DPYSL2, DR1, DSE, DSG1, DTNA, DTWD1, DUS4L, DUSP3, DUSP9, DXO, DYNC1I1, ECE2, ECHDC1, EDEM2, EDNRA, EEF1AKMT3, EFCAB14, EFR3A, EGR1, EHMT1, ELAVL1, ELF1, ELOC, EMC8, EMD, ENDOU, ENPP4, EPB41L4A, EPCAM, EPHB1, EPS8L1, ERAP2, ERBB3, ERCC6L2, EREG, ERI1, ERLEC1, ERLIN1, ERLIN2, ERRFI1, ESCO2, ETFRF1, ETNPPL, ETS1, ETS2, EXOC5, EXTL1, EXTL2, EZH1, F13A1, F2R, FAM107B, FAM117A, FAM120C, FAM162A, FAM167A, FAM168B, FAM177A1, FAN1, FANCD2, FAR1, FASN, FBLIM1, FBXO25, FBXO33, FBXO36, FBXO7, FBXO8, FCHO2, FCRL1, FCSK, FDX1, FGF2, FGF20, FGF9, FGR, FILIP1, FITM2, FKBP14, FKBP8, FNBP1L, FOXJ2, FOXP1, FPGT, FRMD4A, FRMD6, FRZB, FSHB, FSTL3, G3BP2, G6PC1, GAB1, GALNT17, GALNT18, GARIN1A, GATA3, GDAP1, GDI1, GDI2, GEM, GEMIN8, GGA3, GGCX, GGPS1, GGTA1, GIMAP7, GJA1, GJB1, GKN1, GLT8D2, GNAL, GNAO1, GNB5, GNG4, GNG7, GNPDA2, GNPTAB, GOLGA4, GOLM2, GOLT1B, GORAB, GPA33, GPAM, GPATCH2, GPATCH3, GPD2, GPN1, GPNMB, GPR176, GPR37, GPR68, GPR85, GPX8, GRB14, GRIA2, GRPEL2, GSDMA, GTF2E1, GUCY2F, GZMA, H1-3, HACE1, HADHB, HAO1, HAO2, HAUS4, HCFC2, HCK, HDHD5, HEYL, HLTF, HMG20A, HMGA1, HNRNPLL, HOXB2, HOXB4, HPCAL4, HS3ST1, HSD17B6, HSDL2, HSF2BP, HSPA13, HSPB6, HYLS1, IER3IP1, IFI30, IFI44L, IFT22, IFT54, IGF2BP3, IL33, IL36RN, IMPACT, INA, ING2, INPP1, INPPL1, IPO11, IRAK4, IRF8, IRX5, ISG20L2, ITCH, ITGB1, ITM2C, ITPR2, ITPRID2, JAG1, JAK1, JCAD, JKAMP, JPH1, KCNA2, KCNA5, KCNAB1, KCNE4, KCNJ13, KCNJ2, KCNMB4, KCNN2, KDM4B, KDM5C, KDR, KHDC4, KHDRBS2, KIAA1143, KIF5B, KIFBP, KIFC2, KLF11, KLHDC2, KNG1, KPNA6, KRAS, KRT1, KRT26, KRT80, KRTAP4-7, L2HGDH, LAMB1, LAMC1, LAMTOR1, LAMTOR3, LANCL1, LBH, LDLR, LEPROT, LGI4, LHFPL2, LIF, LIMD2, LIN7C, LITAF, LIX1, LIX1L, LNP1, LOXL2, LRATD2, LRFN3, LRRTM2, LSM5, LUM, LYG2, LYPLAL1, LZTS2, MAD2L1, MAGEB16, MAGI3, MAGOHB, MAL, MAP3K7, MAP6D1, MAPK10, MAPK14, MAPK1IP1L, MAPK8, MAPRE3, MARCHF7, MARCHF8, MASP2, MBLAC2, MBNL1, MBNL2, MCC, MCL1, MDM2, MED28, MERTK, METTL14, METTL21C, METTL27, MFSD1, MIA3, MIER2, MINAR1, MINDY3, MIS18A, MKRN1, MME, MMP17, MOB3C, MOB4, MON1B, MPHOSPH8, MPP7, MPRIP, MPV17, MPZL1, MREG, MRM2, MRO, MRPL1, MRPL2, MRPL53, MRPL54, MRPL9, MRS2, MSMB, MSMO1, MSN, MTHFS, MTMR4, MTMR6, MTMR9, MUC15, MXI1, MYB, MYF5, MYNN, MYO10, MYO1A, MYO1B, MYO1D, MYOM1, MYOZ3, NAA15, NAAA, NAB1, NABP1, NAGPA, NAP1L1, NAPB, NCALD, NCF2, NCOA4, NDE1, NDST3, NDUFB4, NECAP1, NEIL3, NELL2, NEU3, NEUROD1, NFE2L1, NFKBIZ, NKAPL, NKX2-3, NMD3, NOL4, NOL8, NOLC1, NOP10, NOP58, NPHP3, NPPB, NR1D1, NR1H4, NR2F6, NR4A2, NRAS, NRBP2, NRF1, NRIP3, NSD3, NSDHL, NSUN3, NT5C3A, NTAQ1, NTN4, NUDCD1, NUDCD3, NUDT11, NUDT16, NUDT3, NUDT4, NUP58, NVL, OASL, OAZ2, OBI1, OCIAD2, OLFML1, OPALIN, ORAI3, ORC1, ORC6, OSBP2, OSMR, OTUD4, OXLD1, OXR1, P2RY12, P2RY13, PABIR1, PAFAH1B2, PAH, PAK1, PAM, PARD6G, PARG, PARP10, PAXBP1, PBK, PCLAF, PCMTD1, PCMTD2, PCYT1B, PDE1A, PDE2A, PDE4B, PDGFRA, PDHA1, PDK1, PDK2, PDLIM5, PDZK1, PEX13, PEX7, PFDN4, PFKFB1, PFN2, PGAM1, PGAP4, PGRMC2, PGS1, PHACTR4, PHAX, PHF3, PHLDA2, PI15, PIGN, PIGR, PIK3CG, PIK3IP1, PIM2, PIMREG, PIP5K1A, PJA2, PKIB, PKP2, PLA1A, PLA2G12A, PLAAT1, PLCXD3, PLEKHA6, PLEKHF2, PLEKHO2, PLP1, PLP2, PLPBP, PLSCR4, PMP22, PNN, PNP, POFUT1, POGK, POGZ, POLE3, POLR1D, POLR1H, POLR3A, POLR3GL, POMP, PPARGC1A, PPIE, PPIL1, PPIL3, PPIP5K1, PPIP5K2, PPM1M, PPM1N, PPP1R16B, PPP1R1B, PPP1R3C, PPP1R3F, PPP2R5D, PRDM1, PRDX1, PREPL, PRICKLE1, PRIM2, PRKAR2B, PRMT5, PRPF38A, PRPS1, PRPSAP1, PRR15, PRSS53, PRUNE2, PSMA7, PTAFR, PTER, PTGS2, PTK2, PTMA, PTN, PTPN1, PTPN9, PTPRA, PTPRK, PTPRR, RAB10, RAB2B, RAB3A, RAB6B, RAB8B, RABGEF1, RABL2B, RAC1, RAD21, RAD23B, RAD51, RALGAPB, RAMP3, RANBP10, RAP2C, RASEF, RBFOX3, RBM19, RBM7, RBP2, RCBTB2, RERG, RETSAT, RFC5, RFLNA, RFWD3, RFX4, RGS16, RGS7BP, RHOF, RHOG, RHOJ, RHOT1, RHPN2, RICTOR, RIDA, RIMS2, RIOK3, RIPK1, RND1, RND3, RNF10, RNF111, RNF123, RNF128, RNF144B, RNF167, RNF168, RNF2, RNF20, RNF34, RNF4, RNF8, ROBO1, RPE65, RPH3A, RPL21, RPL37A, RPRD1A, RPRM, RPS23, RPS27L, RPS6KC1, RRAS2, RRM2, RSPRY1, RUBCNL, RUSC2, RWDD2B, S1PR3, SACK1D, SAP18, SARM1, SAXO4, SBSN, SCAMP2, SCAND1, SCARB2, SCEL, SCG2, SCIN, SCP2, SCRN1, SDAD1, SDCBP, SDHAF3, SEC23A, SELENOI, SELENOT, SELP, SENP3, SEPTIN7, SERPINB2, SERPINB4, SERPINC1, SETD1A, SETD6, SETD9, SETMAR, SEZ6, SF3B1, SFRP1, SGMS1, SGPP1, SGSH, SH3BGRL, SHC1, SHD, SIGMAR1, SIKE1, SINHCAF, SIRPA, SIRT1, SKA2, SLAIN1, SLC11A2, SLC16A12, SLC16A5, SLC17A7, SLC1A4, SLC25A15, SLC25A17, SLC25A19, SLC25A20, SLC25A22, SLC25A25, SLC25A27, SLC25A30, SLC25A31, SLC25A51, SLC27A1, SLC2A1, SLC35A3, SLC35E3, SLC35F5, SLC37A3, SLC37A4, SLC38A2, SLC39A1, SLC39A8, SLC39A9, SLC40A1, SLC44A2, SLC46A1, SLC4A11, SLC50A1, SLC71A2, SLC75A1, SLCO1A2, SLCO2B1, SLTM, SMAD1, SMAD5, SMYD1, SMYD5, SNAP23, SND1, SNX12, SNX18, SNX24, SOCS5, SORCS3, SOX10, SP140L, SP2, SPDL1, SPOCK2, SQSTM1, SRPRB, SRSF1, SRSF2, SRSF6, SSB, SSBP2, SSRP1, SSX2IP, ST13, ST3GAL6, ST7L, ST8SIA6, STAG3, STARD13, STARD3NL, STAT1, STAT2, STAT3, STC1, STIM1, STK3, STK38L, STK39, STMN4, STOM, STRAP, STRBP, STRN3, STX17, STX7, SUB1, SUCLG2, SULT2A1, SUMF1, SURF2, SV2B, SVIL, SYDE1, SYNC, SYNGAP1, SYPL1, SYT11, SYT13, TADA1, TADA3, TAF11, TAF8, TBC1D19, TBC1D20, TBC1D5, TBCC, TBCCD1, TBCEL, TBL2, TCAF1, TCF12, TCF7, TCHP, TELO2, TENT4A, TERF1, TEX261, TFAP2A, TGFBR2, THAP5, THBD, THBS1, THOC5, THRSP, THSD4, TICAM2, TIPE1, TJP3, TLE4, TLK2, TLR3, TM7SF3, TM9SF3, TM9SF4, TMEM106B, TMEM120B, TMEM129, TMEM130, TMEM141, TMEM156, TMEM167A, TMEM167B, TMEM168, TMEM170A, TMEM176A, TMEM176B, TMEM215, TMEM229B, TMEM278, TMEM35A, TMEM38B, TMEM39B, TMEM41B, TMEM9B, TMPO, TMT1A, TMTC1, TMX4, TNFRSF21, TNFSF13B, TNFSF18, TNNI3K, TOB2, TOX, TOX4, TP53I3, TPM4, TRAF4, TRAT1, TRIM2, TRIM46, TRIM9, TRIQK, TRIT1, TRMT10A, TRNT1, TRPS1, TSC22D2, TSLIG3A, TSNAX, TSPAN1, TSPAN6, TSPAN8, TSPYL4, TTC3, TTC4, TTC9, TTLL1, TTPAL, TTR, TUBA3E, TUBGCP3, TUT4, UBA5, UBD, UBE2G1, UBE2O, UBE2Q1, UBE3A, UBL3, UBR5, UBR7, UGT3A1, UGT8, UMOD, UPP2, UQCC2, URM1, USP12, USP14, USP30, USP33, USP34, USP8, VAT1L, VCL, VDAC1, VPS26A, VPS37A, VSIG1, VSIG4, VTA1, VTI1A, WIPF1, WNT16, WNT2, YAF2, YIPF7, YME1L1, YTHDF1, YTHDF3, ZBTB21, ZCCHC17, ZDHHC14, ZDHHC20, ZDHHC21, ZDHHC3, ZFAND4, ZFX, ZMAT2, ZMYM4, ZMYM5, ZNF148, ZNF189, ZNF19, ZNF521, ZNF566, ZNF653, ZNF674, ZNF677, ZNF706, ZNF75A, ZNF784, ZPBP2, ZSCAN12, ZWINT

Column: pone.0249406.s001.xlsx-2356-Unnamed_1
Genes (1336): AARS1, ABAT, ABCA6, ABCB8, ABCC10, ABCD1, ABCG4, ABHD10, ABHD14B, ABHD17C, ABI3BP, ABRACL, ACAD10, ACAT2, ACBD3, ACBD7, ACO2, ACSL6, ADAM12, ADAM2, ADAM23, ADAMTS1, ADAT2, ADCYAP1, ADD2, ADHFE1, AFAP1L1, AGFG1, AGPAT1, AGPAT5, AGXT2, AHCTF1, AHCYL2, AIFM2, AK3, AKAP10, AKAP8, AKIRIN1, ALDH2, ALDH5A1, ALDH7A1, ALDOB, ALG10, ALKBH1, AMBN, AMBP, AMDHD1, AMELX, AMIGO1, AMMECR1, AMZ2, ANAPC16, ANGEL2, ANGPTL1, ANGPTL2, ANKRD13C, ANKRD17, ANKRD2, ANKRD40, ANKRD6, ANTXR2, ANXA11, AP3B1, AP3M1, APBA2, APBB2, APOL3, APP, APPL1, AQP8, ARCN1, ARFGEF1, ARHGAP1, ARHGAP17, ARHGDIB, ARHGEF2, ARL11, ARMC1, ARMC7, ARMC8, ARMCX3, ARPP19, ARRB1, ARRDC4, ARSB, ARV1, ASCC1, ATAD1, ATF6, ATG14, ATOH8, ATOSA, ATP2A3, ATP5PF, ATP6AP1, ATP6V0A1, ATP6V0D2, ATP6V1B2, ATP8B2, ATXN7L3B, B4GALT1, BAALC, BAHCC1, BAIAP2, BAZ2A, BBOF1, BBOX1, BCO2, BDH2, BEND6, BIN3, BIRC6, BLNK, BLOC1S1, BLOC1S5, BMP2, BNIP3L, BPNT2, BRAF, BRF2, BSDC1, BTBD8, BTC, BTG1, BTNL2, BUB1, C12orf71, C1QTNF3, C1R, C1orf216, C20orf173, C3AR1, C5AR2, C9, CA2, CA5B, CACNA1G, CACNB3, CALCRL, CAMK2N1, CAMKK1, CAMSAP1, CAP1, CARD6, CARMIL3, CASP6, CASP9, CASQ2, CASR, CBR4, CCAR2, CCDC116, CCDC117, CCDC120, CCDC126, CCDC142, CCDC17, CCDC3, CCDC43, CCDC69, CCDC71, CCDC77, CCDC82, CCKAR, CCKBR, CCL14, CCL25, CCN2, CCND3, CCR4, CCR9, CD14, CD1A, CD200R1, CD3D, CD55, CD69, CD8A, CDAN1, CDC123, CDC42BPA, CDC42BPG, CDC42EP2, CDC42EP4, CDC42SE1, CDC42SE2, CDCA8, CDK2AP1, CDKN2AIP, CDKN2B, CDNF, CDYL, CEACAM19, CENPI, CEP19, CEP20, CEP250, CEP97, CERS3, CETN2, CFAP97, CGN, CHD1, CHD5, CHERP, CHIC2, CHMP3, CHODL, CHST13, CHTF8, CHURC1, CIDEC, CIPC, CISH, CKAP2L, CLDN16, CLDN19, CLDN2, CLDN3, CLDND1, CLHC1, CLIC3, CLIP1, CLN3, CLNS1A, CMTM2, CMTM6, CNGA3, CNNM4, CNOT2, CNOT9, CNP, CNRIP1, COA8, COBL, COL8A1, COMMD7, COMMD9, CORO2A, COTL1, COX10, COX15, COX20, CPEB3, CPEB4, CPLX3, CPNE8, CREB3L2, CREBL2, CREBZF, CREG1, CRHBP, CRHR2, CRK, CRTC2, CS, CSDC2, CSE1L, CSGALNACT1, CSNK1G1, CSTF2, CTBP2, CTDNEP1, CTDSP2, CTNNB1, CTSB, CTTN, CUEDC1, CUX2, CXCL14, CXCL17, CXCL6, CXorf38, CYB561A3, CYP19A1, CYP2C19, CYP2S1, CYP2U1, DAGLB, DAPK3, DARS2, DBF4, DBX1, DCN, DCXR, DDAH1, DDIT4L, DDR2, DDX41, DDX50, DDX52, DDX6, DEK, DENND2C, DES, DFFA, DFFB, DGAT2L6, DGKB, DHTKD1, DHX38, DHX8, DIABLO, DIP2B, DIPK1C, DLG5, DNAH11, DNAH5, DNAJA1, DNAJB1, DNAJC13, DNAJC24, DNAJC5G, DNASE1L2, DNMT3A, DOCK2, DOCK9, DOHH, DOLPP1, DPH2, DPM2, DPP9, DPYS, DR1, DRAM2, DRD1, DSC1, DSC3, DSE, DSG1, DSN1, DSTYK, DTNA, DUS1L, DYNLT3, DYRK3, DZIP1, EAPP, EBNA1BP2, ECE1, ECE2, ECHDC2, EDN2, EDNRA, EEF1AKMT3, EEIG1, EFCAB6, EFNA1, EGR1, EHD2, EI24, EID2, EIF1, EIF4E2, EIF4G2, EIF4H, ELAVL1, ELF1, ELK3, ELMO1, ELOF1, EME1, EML5, ENDOD1, ENKUR, ENOPH1, ENPP4, ENSA, EOGT, EPAS1, EPB41L5, EPHA7, EPHX3, EPM2A, ERCC6L2, ERG, ERLIN1, ERRFI1, EVC2, EXOC6, F11R, F13A1, F2R, F3, FADS1, FAF2, FAM117A, FAM117B, FAM120B, FAM162B, FAM167A, FAM168B, FAM185A, FANCC, FARP1, FBF1, FBRS, FBXO10, FBXO22, FBXO25, FBXO3, FBXO36, FBXW4, FBXW9, FCER1A, FCHO2, FEM1A, FGD5, FGF11, FGF12, FGF2, FHL1, FIZ1, FKBP14, FKBP1A, FKBP1B, FLNB, FLRT3, FMO2, FNDC5, FNTB, FOXJ1, FOXP1, FRMD4A, FTO, FUBP3, FUT1, FYTTD1, G6PC1, GAB3, GABARAP, GABARAPL1, GABRA5, GABRB3, GABRP, GAL3ST4, GALNT16, GALNT6, GARIN1B, GASK1B, GATA2, GATD3, GDAP1L1, GDI2, GDPD2, GEMIN5, GET1, GFAP, GFI1, GFM2, GFPT1, GFRA1, GGCX, GIGYF2, GLCE, GLRX3, GLS2, GLT6D1, GLYR1, GML, GNAI2, GNAI3, GNAL, GNAT2, GNG4, GNG5, GNG5B, GNG7, GNPDA1, GNPDA2, GNPTG, GNS, GOSR2, GPAM, GPBP1L1, GPI, GPM6B, GPN2, GPR17, GPR171, GPR65, GPT2, GPX3, GRHL1, GRM7, GSDMD, GSG1L, GSKIP, GTF2E1, GTF3C2, GTPBP1, GTPBP2, GUCY1B1, GUCY2C, GUCY2D, GUCY2F, H1-4, H2AX, HABP2, HACD4, HAL, HAPLN1, HAUS2, HDGFL3, HEATR5A, HEBP2, HECTD3, HERC2, HES2, HEY2, HEYL, HGF, HIBADH, HIPK3, HLTF, HMBOX1, HMG20A, HNRNPH3, HNRNPU, HNRNPUL1, HOXA4, HOXB9, HOXD10, HP1BP3, HPCAL4, HR, HSD11B2, HSD17B12, HSD17B7, HSDL1, HSPB1, HSPBAP1, HYAL2, ICA1, ICAM5, ID2, IDH3A, IDH3B, IFIT5, IFT70A, IGF2BP3, IK, IKBKG, IL10RB, IL12RB1, IL17F, IL1RN, IL20RB, IL21R, IL2RA, IL6R, INO80E, INTS4, INTS7, IQCK, IQGAP1, IRAG1, IRAK1, IRAK2, IRF8, ISLR, IST1, ITFG2, ITGB4, ITK, ITM2C, ITPRIP, ITSN2, JAM2, JAM3, JARID2, JCAD, JDP2, JOSD1, KCNJ11, KCNJ2, KCNMB1, KCNRG, KCTD11, KCTD15, KCTD17, KIAA0753, KIAA1143, KIAA2013, KIT, KLF12, KLF4, KLF5, KLF6, KLHL18, KLHL20, KLHL27, KLHL29, KLHL33, KLK10, KLK5, KLK6, KRT20, KRT222, KRT33A, KRT7, KRT71, KRT74, KRT82, KRT85, KRTAP12-2, KRTAP4-7, KRTCAP3, LAMB3, LAMP1, LAMP2, LAMP5, LARS2, LASP1, LDAF1, LDHB, LEO1, LGALS12, LGALS3BP, LGI4, LHFPL2, LIN52, LIPI, LITAF, LMAN2, LMTK2, LNP1, LNX1, LPP, LRATD1, LRP8, LRPAP1, LRRC10, LRRC36, LRRC7, LRRFIP1, LRRIQ3, LSS, LTA, LTN1, LTO1, LY6D, LYN, LYPD1, LYPD6B, LYSET, LYSMD2, LYST, LZTS3, M6PR, MAB21L1, MAGEB16, MAGEE2, MAGOH, MAL2, MAP2K3, MAP3K15, MAP3K6, MAP3K8, MAP4K3, MAP4K5, MAP6D1, MAPK14, MAPK7, MAPK8IP3, MASP1, MASP2, MAT2A, MAT2B, MAVS, MBNL2, MC2R, MC4R, MCM3, MCOLN2, MDFIC, MDGA1, MED13L, MED20, MEF2A, METRNL, METTL21A, MFAP1, MFAP3, MFSD6L, MGST2, MID1, MIEF1, MIER1, MKLN1, MKS1, MLLT3, MLPH, MMADHC, MMP19, MOB3A, MOB3C, MON1B, MOSPD1, MPRIP, MPZL2, MPZL3, MRFAP1, MRO, MROH1, MRPL1, MRPL34, MRPL57, MRPS11, MRPS27, MS4A13, MSR1, MSTN, MTCP1, MTDH, MTMR3, MTMR6, MTMR7, MUC15, MUS81, MXD1, MXI1, MYADML2, MYD88, MYNN, MYO19, MYO1D, MYO6, MYOC, NAA15, NAALADL1, NAB1, NACC1, NADK, NBEA, NCAN, NCBP2, NCEH1, NCF2, NCKIPSD, NDEL1, NDRG4, NDST1, NDUFV3, NECAP2, NECTIN4, NEDD9, NEURL2, NEUROD1, NFKBID, NHERF2, NHERF4, NHLRC2, NIPSNAP2, NKAPL, NOD2, NOL4L, NOXA1, NPC1, NPSR1, NPY1R, NR1I2, NR2C1, NR4A2, NRIP3, NRN1, NSUN3, NT5C2, NUDT12, NUDT17, NUDT4, NUDT7, NUDT9, NUFIP2, NUMBL, NUP155, NXPE4, NXT2, OASL, OAT, OCRL, OGDH, OGFOD1, OGT, OPALIN, OSBP2, OSR2, OTULIN, OXTR, P2RX4, P2RY2, PACRGL, PACSIN2, PADI1, PAFAH2, PAH, PAQR3, PARP11, PARP16, PBK, PBRM1, PCGF2, PCGF5, PCMTD2, PCNX4, PCP4L1, PCSK1, PCSK7, PDE2A, PDE4B, PDGFB, PDK4, PDRG1, PDXDC1, PELI1, PEX10, PEX5, PFKFB2, PFKM, PGM1, PGM2, PGM5, PGRMC2, PHETA2, PHF21A, PHLDA1, PIAS1, PIGN, PIGR, PIK3C2G, PILRA, PIMREG, PKIA, PKIG, PKLR, PKN2, PLA2G10, PLA2G12A, PLA2G15, PLA2G2F, PLAAT3, PLCB4, PLCD4, PLCL2, PLD4, PLEKHA1, PLEKHB1, PLIN1, PLSCR4, PLXDC2, PMEPA1, PNKD, PNMA2, PNPLA1, PNRC1, PNRC2, POFUT3, POFUT4, POGK, POLA2, POLD4, POLDIP3, POLR3A, POLR3B, POLR3D, POLR3F, POLR3H, POMGNT2, POMP, POP4, PORCN, PPIL4, PPM1K, PPP1R10, PPP2CA, PPP2CB, PPP2R1A, PPP2R3A, PPT2, PRCP, PRDM1, PRELID2, PREX1, PRKAA1, PRKCD, PRMT2, PRMT3, PRND, PRNP, PRR15L, PRSS16, PRSS8, PSAT1, PSD, PSMA2, PSMD10, PSME4, PSTPIP2, PTCRA, PTPN18, PTPN7, PTPRK, PTPRN, PUDP, PUM1, PUS3, PUSL1, PXDC1, QRSL1, R3HCC1, RAB33B, RAB40C, RAB4A, RAB5A, RAB6A, RAB6B, RAB7B, RAB8B, RABEP1, RABGAP1, RABGAP1L, RABGEF1, RABGGTA, RABL2B, RABL3, RAD18, RAD51, RANBP10, RANBP3, RANBP9, RANGRF, RAP1B, RAP2A, RAPGEF2, RASA3, RASD2, RASSF1, RBAK, RBM46, RBM5, RBP5, RCAN1, RCC2, REEP6, RELL2, RFC5, RFWD3, RFX4, RFX7, RGS20, RGS22, RHCG, RHOBTB1, RHOT1, RIC3, RILPL2, RING1, RIOK3, RIT1, RMND1, RMND5B, RNASE4, RNF10, RNF114, RNF135, RNF144B, RNF185, RNF20, RNF24, RNF43, RNF5, ROGDI, ROR2, RPA1, RPAP3, RPH3A, RPL21, RPP14, RPRD1B, RPS6KA2, RPS6KA3, RPS6KC1, RRAGD, RRM2, RRS1, RSPH10B, RTN3, RTTN, RYR1, SARM1, SASH3, SCAMP2, SCARA5, SCGB1C1, SCGB2A2, SCHIP1, SCML4, SCN1B, SCN2A, SCNN1G, SCO1, SCRN1, SCYL3, SDC1, SDR16C5, SDR9C7, SEC14L1, SEC24A, SELE, SELENON, SELP, SELPLG, SEMA4F, SENP2, SEPTIN10, SERP1, SERPINE1, SERTAD4, SESN1, SETMAR, SEZ6L2, SFRP2, SFRP4, SFXN3, SGF29, SGPL1, SGTA, SH2B3, SH2D6, SH3BP4, SH3GL1, SH3GL2, SHMT2, SHTN1, SIAE, SIAH2, SIRAL2, SIRPA, SIRT1, SIX3, SLA, SLA2, SLAMF7, SLC11A2, SLC14A1, SLC17A6, SLC19A3, SLC1A4, SLC20A2, SLC22A16, SLC22A17, SLC22A5, SLC25A22, SLC25A27, SLC25A29, SLC25A38, SLC28A3, SLC2A10, SLC31A1, SLC33A1, SLC35B2, SLC37A2, SLC38A12, SLC39A1, SLC39A14, SLC6A1, SLC6A2, SLC71A2, SLC7A8, SLC9A6, SLC9A9, SMAGP, SMAP2, SMG5, SMPD3, SMTNL2, SMU1, SMUG1, SMYD1, SMYD5, SNAI2, SNCG, SNN, SNRNP40, SNUPN, SNX11, SNX12, SNX4, SOBP, SOCS5, SORBS2, SORBS3, SOSTDC1, SP140L, SP2, SPATA7, SPECC1L, SPEF1, SPIN1, SPON1, SPSB2, SPTBN5, SPTLC1, SRP72, SRSF4, SSH3, SSR1, SSR3, STAR, STK38, STON1, STRAP, STRBP, STX18, STYX, SULF2, SUMO2, SUN3, SURF6, SUV39H2, SV2A, SV2B, SYNE1, SYNGR3, SYPL1, SYT11, SYT13, SYT7, TACR2, TAF13, TAGLN2, TAL1, TAPBP, TAX1BP1, TBC1D2, TBC1D20, TBCC, TBK1, TCF19, TCL1B, TEAD3, TEC, TENT5D, TFDP2, TGFB2, TGFBR2, TGFBRAP1, TGM2, THAP10, THAP2, THAP3, THBS1, THG1L, THNSL2, THSD1, THSD4, THY1, TIMM13, TIMM8A, TK1, TLCD5, TLE3, TM7SF2, TM7SF3, TM9SF4, TMCO5A, TMED1, TMED4, TMED6, TMEM117, TMEM130, TMEM144, TMEM170A, TMEM185B, TMEM186, TMEM213, TMEM220, TMEM229B, TMEM230, TMEM231, TMEM234, TMEM25, TMEM38A, TMEM45B, TMEM63A, TMEM63B, TMEM87A, TMPRSS15, TMPRSS2, TMSB4X, TMT1A, TMX2, TNC, TNF, TNFRSF21, TNFSF13, TNK1, TNK2, TNS4, TOM1L1, TOMM22, TOMM6, TOR1AIP2, TOR3A, TRAPPC2L, TRARG1, TREM1, TRIM11, TRIM2, TRIM21, TRIM25, TRIM29, TRIM6, TRIM9, TRIO, TRMT13, TRMT1L, TRMT2A, TRPS1, TSC22D2, TSEN15, TSKU, TSPAN11, TSPYL1, TSPYL4, TTC22, TTLL11, TTLL3, TTYH2, TUBAL3, TUBB4A, TUBD1, TULP3, TXNRD1, TYK2, UAP1L1, UBA6, UBE2A, UBE2Q2, UBE2Z, UBL3, UBL4B, UBN1, UBR7, UBXN4, UCN3, UGT8, ULK3, UNC13D, UNC45A, UPK3B, UPP2, URGCP, UROC1, USP12, USP18, USP22, USP3, USP39, UTP23, VAPB, VCAM1, VCP, VIPAS39, VMA12, VMP1, VPS25, VPS37A, VSNL1, VSTM1, VTCN1, VWC2, WARS1, WDR48, WDR55, WFIKKN2, WIF1, WIZ, WNT2B, WSB2, XBP1, XIRP1, XRCC2, XRCC4, XRN2, XRRA1, YAP1, YARS1, YEATS2, YES1, YIPF3, YIPF6, YTHDF3, YWHAB, ZAP70, ZBTB21, ZBTB44, ZBTB9, ZC3H12A, ZC3H18, ZCCHC24, ZDHHC14, ZFAND3, ZFAND4, ZFP36, ZFYVE16, ZGPAT, ZKSCAN8, ZMYM3, ZNF174, ZNF177, ZNF19, ZNF200, ZNF226, ZNF266, ZNF277, ZNF286A, ZNF317, ZNF34, ZNF341, ZNF384, ZNF385A, ZNF408, ZNF502, ZNF514, ZNF527, ZNF547, ZNF565, ZNF644, ZNF750, ZNF784, ZNF891, ZSCAN2, ZSWIM7, ZYX, ZZZ3

Column: pone.0249406.s001.xlsx-2356-Unnamed_2
Genes (1139): AARD, ABCC5, ABCD3, ABHD17B, ABHD6, ABHD8, ABRA, ACAD8, ACAT2, ACBD3, ACOX2, ACSL1, ACTN1, ADAM19, ADAMTS6, ADAMTSL4, ADAT1, ADCK5, ADCYAP1, ADGRB3, ADH6, ADIPOQ, ADK, ADRA1A, AGMO, AGPAT5, AGTPBP1, AHCYL1, AK3, AK5, AKAP9, ALDOC, ALKBH1, ALOX12, ALOX5, ALPK1, ALX1, AMIGO1, ANAPC16, ANGPTL1, ANGPTL2, ANGPTL4, ANGPTL7, ANK2, ANKIB1, ANKRD12, ANKRD22, ANKRD49, ANKZF1, ANTXR2, ANXA3, ANXA4, ANXA7, AP3S2, AP5M1, APBA2, APBB2, APC, APLNR, APLP2, APP, AQP3, AQP4, ARF1, ARFIP1, ARG2, ARHGAP30, ARHGAP36, ARHGAP42, ARL11, ARL6IP6, ARLN, ARPP21, ARSB, ART1, ASB11, ASB12, ASB3, ASCL2, ATOSA, ATP13A5, ATP1A2, ATP2A2, ATP5MC1, ATP6V0A2, ATP6V1A, ATP6V1D, AURKB, AZI2, AZIN1, B3GLCT, B3GNT5, B4GALT1, BATF2, BATF3, BAX, BBOF1, BBS4, BCDIN3D, BCL11A, BEST1, BFAR, BHMT, BIRC3, BLCAP, BLK, BMP7, BPI, BPNT2, BRMS1L, BSG, BTBD10, BTC, BTD, BTK, BZW1, C1QTNF1, C1QTNF3, C1R, C1S, C3AR1, C6, C7, C9, CA5B, CALCR, CAMK2D, CAPN15, CASP3, CASQ2, CAV1, CAVIN2, CBLN3, CCDC146, CCDC180, CCDC28A, CCDC69, CCDC86, CCDC97, CCIN, CCL14, CCNDBP1, CCNG1, CCNG2, CCNT1, CCNT2, CCSER1, CCT3, CCT6B, CD14, CD1A, CD244, CD27, CD300LB, CD302, CD36, CD40LG, CD46, CD47, CD53, CD79A, CD86, CDC123, CDC14B, CDC25B, CDC27, CDC40, CDC42SE1, CDC42SE2, CDCA7, CDH10, CDH11, CDH3, CDKN2AIP, CDYL, CEMIP2, CENPA, CENPC, CENPQ, CEP76, CERS2, CERS3, CES2, CFL2, CH25H, CHAC2, CHD3, CHEK2, CHGB, CHMP3, CHMP5, CHODL, CHORDC1, CHRNA1, CHST15, CHST2, CIAO1, CIDEA, CIDEC, CKAP2L, CLCN4, CLDN16, CLDN2, CLEC1A, CLINT1, CLYBL, CMPK1, CMTM3, CNDP1, CNFN, CNGA1, CNGA3, CNN1, CNOT10, CNOT2, CNR2, CNTN4, COL15A1, COL2A1, CORO1A, COX6A2, COXFA4, CPEB3, CPS1, CREBZF, CRELD1, CRISPLD2, CRTAM, CRYBA1, CRYM, CSF3, CSNK2B, CSPP1, CSRNP3, CSRP2, CSTF2, CTCF, CTDSP1, CTRC, CTSA, CTSF, CTSK, CTSS, CTXN3, CWC27, CX3CR1, CXCL10, CXCL12, CXCL14, CXCL2, CYP19A1, CYP2B6, CYP2C18, CYP2R1, CYP39A1, CYP51A1, CYTH4, DAB2, DAP, DARS1, DAZAP2, DBP, DBT, DBX1, DCAF4, DCLK1, DCSTAMP, DDAH1, DDHD1, DDO, DDX10, DENND4B, DENR, DERA, DET1, DFFA, DHCR7, DHX15, DIP2B, DIRAS2, DKK3, DNAJA4, DNAJB13, DNAJC11, DNAJC15, DNAJC18, DNAJC22, DNAJC27, DNAJC7, DOC2A, DOCK11, DOLPP1, DPH1, DPH2, DPYSL2, DRC9, DSC1, DSE, DSG1, DSG3, DTNA, DUSP18, DUSP3, DUSP9, EAPP, ECHDC2, EDN1, EEF1AKMT3, EFNA2, EFTUD2, EID2, EIF3J, EIF4G2, ELANE, ELAVL1, ELF5, ELK4, ELL, ELMO1, ELMOD2, ELOF1, ELOVL1, ELOVL5, EMC2, EMD, ENC1, ENKUR, EPC2, ERCC6L, ERLIN2, ESRP1, ESYT3, ETV5, EXO1, EXO5, EXOSC10, EXTL1, EYA3, F13A1, FAABTP, FAM124B, FAM13C, FAM168B, FAM216A, FAM32A, FAM3C, FAN1, FAP, FARP1, FBH1, FBLIM1, FBXL2, FBXO22, FBXO36, FBXO47, FBXO7, FBXW2, FCHO2, FEM1A, FERMT2, FGF2, FGFR2, FHOD1, FIBIN, FKBP14, FKBP1B, FLRT3, FNDC4, FNTB, FOSB, FRMD4A, FRMD4B, FRMD6, FTSJ1, FUZ, G2E3, GABBR1, GABRA5, GABRB3, GADD45A, GALNT3, GALNT6, GAS2, GAS2L1, GASK1B, GBP4, GBP5, GCG, GDAP1, GEM, GFPT2, GGA2, GGCX, GINS1, GINS3, GINS4, GJA5, GJC3, GLO1, GLYR1, GNAI2, GNAI3, GNB1, GNG4, GNG7, GNPAT, GNS, GOLGA7, GORASP2, GPA33, GPAM, GPD2, GPR52, GPR62, GPR85, GPRC5D, GRB10, GRB14, GRIA2, GRM7, GRPEL2, GSPT1, GUCY1B1, GYPA, H1-0, H1-3, H1-4, H2AZ1, HAL, HAO2, HAPLN1, HAUS2, HBP1, HCFC2, HCK, HEATR3, HEATR5A, HEBP2, HENMT1, HEPACAM2, HEXIM2, HHEX, HIBADH, HIF3A, HLTF, HMG20A, HMGN4, HNF1B, HNRNPAB, HNRNPDL, HNRNPF, HNRNPU, HOXA10, HOXC6, HPCA, HPCAL4, HPS3, HPX, HS3ST1, HSPA4, HSPB6, HSPBP1, HTR2A, HUWE1, IFT22, IFT38, IFT80, IGF2, IL12RB1, IL1A, IL1RAP, IL33, IL36RN, IL6R, ILDR1, ILK, INA, INO80B, INO80E, INSIG1, IQGAP1, IQUB, IRAG1, IRAK4, IRX2, ISCU, ISG20L2, ISM1, ITFG2, ITGB1, ITK, ITM2C, IWS1, JOSD1, JPH1, JPH4, JPT1, KANK4, KAT7, KCNA4, KCNE4, KCNIP2, KCNJ10, KCNJ2, KCNJ8, KCNK17, KCNMB1, KCNMB4, KCTD20, KCTD7, KDELR3, KIAA1549, KIF3C, KIT, KLF10, KLF5, KLHL13, KLHL18, KLHL20, KLHL27, KLHL31, KLK10, KLK6, KLK7, KMT2E, KRT31, KRT6A, KYAT1, LAMTOR3, LANCL1, LAPTM5, LASP1, LCORL, LDHD, LETM1, LHX2, LIMS2, LIN52, LIN7C, LIX1L, LLGL2, LONRF3, LPAR3, LRG1, LRRC10, LRRC10B, LRRC71, LRRTM3, LSM3, LTBR, LY6G5B, LYG2, LYPLAL1, MAEL, MAGEH1, MAGI3, MAGOHB, MAK, MAK16, MAMDC2, MAOB, MAP3K1, MAP4K2, MAPK10, MAPK14, MAPK8, MARVELD1, MBLAC2, MBNL1, MED15, MED6, MEOX1, MEP1B, MEPCE, METTL21A, MFAP3, MGST3, MIA3, MID1, MIER1, MINDY2, MKX, MLEC, MMS19, MOB4, MORF4L2, MOSPD1, MPHOSPH8, MPZL3, MRPL17, MRPL34, MRPL51, MRPL52, MRPS18B, MRPS28, MRPS9, MSR1, MSS51, MTHFD2L, MTHFR, MTHFS, MTMR11, MUC15, MXD1, MYADML2, MYB, MYBPC1, MYCT1, MYD88, MZT1, NAA30, NAA50, NABP1, NACC1, NAIF1, NAPG, NAT9, NBL1, NCAN, NCBP1, NCOA7, NDE1, NDRG3, NDUFS2, NEIL1, NEIL2, NEK3, NEUROD1, NEUROD6, NFE2L1, NFKBIZ, NFYC, NHERF1, NHERF4, NLGN3, NMBR, NME8, NMUR2, NOD2, NOP53, NOSTRIN, NQO1, NRBP2, NT5C2, NTS, NUCB1, NUDT12, NUDT17, NUDT3, NUDT4, NUDT5, NUDT7, NUP133, NUP58, NXNL2, NXT2, OBI1, OCRL, OGN, OLFML3, OMG, OPTC, ORC2, ORC5, OS9, OSBPL8, OSTN, OTC, OVCA2, OXCT1, OXR1, P2RX1, P2RY12, P2RY14, P4HA1, P4HB, PABPC4, PAIP2, PALM2AKAP2, PALS1, PANK2, PARD6G, PARP8, PAXBP1, PCDH18, PCDHA13, PCDHGA2, PCGF5, PCMTD1, PCSK1N, PDE1A, PDE4B, PDE4DIP, PDE5A, PDE6A, PDGFRA, PDHA1, PDZD11, PEG10, PELI1, PENK, PEX12, PEX7, PFKFB2, PFN2, PGAP4, PGBD5, PGM5, PGS1, PHACTR3, PHACTR4, PHETA2, PHF20, PHKG1, PHLDA1, PHLDA2, PIEZO2, PIGB, PIGL, PIGN, PIK3CG, PIK3IP1, PIK3R2, PILRA, PIP5K1A, PIWIL4, PKD2, PKIA, PKNOX1, PLA2G5, PLAAT1, PLAC8, PLAC9, PLEKHA6, PLEKHJ1, PLIN2, PLN, PLOD2, PLP1, PLPBP, PLS1, PLSCR4, PLVAP, PLXDC1, PM20D1, PNKP, PNMA1, PNMA2, PNRC1, POGZ, POLD3, POLL, POU2AF1, PPBP, PPCS, PPIC, PPIL4, PPM1B, PPM1K, PPP1CC, PPP1R18, PPP1R1B, PPP1R3C, PPP1R3F, PPP2CB, PPP2R3A, PRDM1, PRDM9, PRELID3B, PRELP, PRICKLE1, PRKACB, PRKCD, PRKCQ, PRND, PRPF38A, PRR3, PRSS16, PRUNE1, PSMB8, PSMD12, PSME1, PSME4, PTAFR, PTGDR, PTGR2, PTHLH, PTN, PTPA, PTPN14, PTPRK, PTPRM, PTPRN, PTPRR, PTTG1IP, PXDC1, PXMP2, PYCARD, PYCR2, RAB2B, RAB3B, RAB3GAP2, RAB40C, RAB4A, RAB6A, RAB8A, RAB8B, RABGGTA, RAD17, RAD21, RAD23B, RAD51B, RALGAPB, RAMAC, RANBP10, RAP2C, RAPGEF4, RASA1, RASEF, RASSF2, RAVER2, RBBP5, RBM43, RBM7, RCAN1, RCAN3, RCC1L, RCHY1, RDH14, RDX, REEP5, REM1, RETREG2, RFX1, RFX2, RFX4, RFX7, RGS13, RGS5, RGS7BP, RHBDD1, RHOB, RHOH, RHOQ, RHOT1, RICTOR, RIF1, RIT1, RNASEK, RNF10, RNF111, RNF144B, RNF217, RNF6, RPAP2, RPE, RPL22L1, RPL36, RPL37, RPL39, RPRD1B, RPS11, RPS6KA1, RPS6KA6, RPS6KC1, RSRC1, RUBCNL, S100PBP, SACK1D, SACM1L, SALL4, SAMD12, SAR1B, SATB1, SAV1, SAXO1, SAYSD1, SCAMP5, SCARB1, SCARB2, SCD5, SCIN, SCN4B, SCRN1, SCRN3, SCYL1, SDR9C7, SEC23A, SEC24A, SELENOT, SEMA4G, SERPINB10, SERPINB4, SERPINB6, SERTAD4, SETD6, SFTPA1, SFXN2, SFXN3, SGK2, SGO1, SGPL1, SGTA, SH2D3C, SHD, SHOC2, SINHCAF, SIRPD, SIRT1, SIX3, SKA2, SKOR2, SLAMF6, SLC10A1, SLC12A8, SLC14A1, SLC16A12, SLC16A13, SLC17A6, SLC19A3, SLC1A3, SLC1A5, SLC22A23, SLC25A34, SLC25A38, SLC25A44, SLC26A8, SLC31A1, SLC35A3, SLC35B1, SLC35E3, SLC35F5, SLC38A9, SLC41A2, SLC45A4, SLC46A3, SLC66A3, SLC6A1, SLC6A14, SLC71A1, SLC7A10, SLC7A3, SLC7A4, SLC8B1, SLC9A5, SLCO1A2, SMAD4, SMAD5, SMARCA2, SMG8, SMPD3, SNAP23, SNCB, SNF8, SON, SOX6, SP140L, SPAG6, SPATS2, SPCS1, SPIN1, SPINK5, SPOCK2, SPRYD4, SPSB4, SPTBN1, SRD5A1, SREK1, SRSF10, SS18, SSBP2, ST3GAL6, ST8SIA6, STAC, STAP1, STARD7, STK17B, STK26, STK33, STMN2, STX7, STXBP3, STXBP5, SULT1E1, SV2B, SYDE2, SYNPR, SYNRG, SYT1, SYT11, TADA1, TAT, TBC1D1, TBC1D14, TBCA, TBCC, TBCEL, TCAF1, TCF12, TCF19, TCF20, TCHHL1, TCP11, TCP11L2, TF, TFAP2A, TFB1M, TFE3, TGFB3, TGFBR2, TGM2, THAP10, THNSL2, TICAM2, TLK2, TMC6, TMED7, TMEFF2, TMEM144, TMEM161A, TMEM17, TMEM184B, TMEM213, TMEM215, TMEM220, TMEM229B, TMEM230, TMEM44, TMEM81, TMEM98, TMOD1, TMSB4X, TMT1A, TMX2, TMX4, TNFRSF21, TNFSF13, TNFSF18, TNK2, TNPO3, TOX, TPCN1, TPD52, TPM3, TRAM2, TRAPPC2, TRIB1, TRIM29, TRIM6, TRIM9, TRIT1, TRMT1L, TRPC4, TSC22D2, TTC3, TTC9C, TTLL11, TUBD1, TULP3, TWSG1, TXNDC9, TXNIP, TYW2, UAP1, UBE2E2, UBE2V1, UBE2V2, UBE2Z, UBE3C, UBLCP1, UBR3, UBR5, UBR7, UBTD1, UGT2A3, UGT3A1, UGT8, ULK2, UQCRQ, URM1, USF1, USP12, USP30, VAT1, VOPP1, VPS45, VSIG1, VSNL1, VSTM2L, WBP11, WDFY2, WDR26, WDR44, WDR48, WHAMM, WIF1, WIPF1, WNK2, WTAP, XPO4, YAF2, YARS2, YEATS4, YIPF6, YOD1, YPEL1, ZBTB1, ZCCHC3, ZDHHC16, ZDHHC2, ZDHHC3, ZFP36L1, ZFX, ZFYVE1, ZFYVE16, ZMAT4, ZMYND11, ZNF148, ZNF177, ZNF180, ZNF181, ZNF189, ZNF2, ZNF236, ZNF266, ZNF286A, ZNF304, ZNF383, ZNF385A, ZNF410, ZNF583, ZNF592, ZNF667, ZNF674, ZNF706, ZNF750, ZNF75A, ZSCAN12, ZZZ3
